Paper: PMC7797544
Gene lists read by software from the paper's tables and supplementary files (Rummagene). Names were converted to human gene symbols, whatever the organism studied; row order is not kept.

Column: ijmsv18p0744.nxml--Gene_name
Caption: osteogenic-associated genes, (RUNX family transcription factor 2 (RUNX2), osteopontin (OPN), and collagen type I (COL**1**)  The sequences of primers for quantitative RT-PCRRUNX2OPNCOL1A1P16P21P53GAPDH
Genes (6): CDKN2A, COL1A1, GAPDH, RUNX2, SPP1, TP53
